Paper: PMC4584317
Gene lists read by software from the paper's tables and supplementary files (Rummagene). Names were converted to human gene symbols, whatever the organism studied; row order is not kept.

Column: genes-06-00559.nxml--Locus
Caption: **Table 5**  SNP associations within our study for blond and brown hair against known hair color lociSLC45A2IRF4TYRP1TPCN2KITLGSLC24A4SLC24A5HERC2OCA2MC1RASIP
Genes (11): ASIP, HERC2, IRF4, KITLG, MC1R, OCA2, SLC24A4, SLC24A5, SLC45A2, TPCN2, TYRP1
